Paper: PMC10776588
Gene lists read by software from the paper's tables and supplementary files (Rummagene). Names were converted to human gene symbols, whatever the organism studied; row order is not kept.

Column: 41598_2024_51301_MOESM3_ESM.xlsx-ARE2_in_A459_Dex-Gene_symnbol
Caption: in Dex-treated and differentially expressed in SARS-CoV-2 infected cells are available in supp. Table **S3**  Supplementary Table S3
Genes (93): MIS12, IGSF11, DLG4, TMCC2, SERPINB9, RIC8B, FST, EXT1, MADD, TNFRSF10B, SERTAD2, POLR2D, NXPE3, PTGS2, STRIP2, ENC1, KLHL8, ZSWIM6, RAB3B, DENND5A, RRM2B, TIFA, FOXP1, BMPR1B, MASTL, SAMD9L, HSPA4L, E2F1, RGS3, FBXO45, CXCL1, MGAT5, SLC12A7, CA8, IFRD1, IRS1, TMEM65, BICC1, CHRNA5, MACF1, SLC4A7, FLRT2, NTRK3, CEP170, KIF3A, GDF15, TMEM158, TIPIN, MLLT11, CHMP5, AREG, MKKS, PELI2, TXNRD1, DUSP8, LRRK2, HINT3, ZNF704, MCM10, ARL6, PAX6, PHIP, DGKG, USP37, DZIP3, IL11, HOXA3, WRNIP1, HS6ST1, STAMBPL1, KYNU, LIG1, FZD3, SLC7A11, PDXP, SLITRK5, ZFX, ROR1, TNFAIP6, PFKFB3, GSPT1, TNFRSF10D, EXOSC9, STEAP2, BMP2, DRD1, ME1, TMEM106B, TTC21B, BET1, MLF1, KCTD15, IER5

Column: 41598_2024_51301_MOESM3_ESM.xlsx-ARE2_in_COVID19_patient_Dex-Gene_symnbol
Caption: in Dex-treated and differentially expressed in SARS-CoV-2 infected cells are available in supp. Table **S3**  Supplementary Table S3
Genes (77): ZSWIM6, NCAPG, USP37, SLC45A3, HS6ST1, TMED8, PFKFB3, GSPT1, EXT1, SERPINB9, FOXP1, MGAT5, RAD1, ZFX, LRRK2, CXCL8, KIF3A, BET1, TIFA, PELI2, MCM10, ZNF442, DENND5A, SLC12A7, CHMP5, TMEM65, TMCC2, ENC1, MASTL, FZD3, TMEM170B, CEP170, HSPA4L, IFRD1, IER5, SERTAD2, POLR2D, FBXO45, DGKG, DZIP3, DUSP8, KCTD15, RGS3, CBX5, SPICE1, MLLT11, MKKS, STRIP2, HINT3, STEAP2, TMEM158, FBXL20, PTGS2, KLHL8, SLC7A11, TMEM106B, CA8, CXCL1, STAMBPL1, EXOSC9, IRS1, SAMD9L, RIC8B, NXPE3, E2F1, LIG1, FLRT2, TXNRD1, RUMY3, KYNU, NUP107, MACF1, SLC4A7, TNFAIP6, PHIP, TIPIN, RRM2B
